Paper: PMC7688335
Gene lists read by software from the paper's tables and supplementary files (Rummagene). Names were converted to human gene symbols, whatever the organism studied; row order is not kept.

Column: abd3139_Table_S3.xlsx-Sheet1-Supplementary_Table_3-_IPA_Predicted_Upstream_Regulators
Caption: Table S3
Genes (241): CTNNB1, MYOD1, CSF3, SMARCE1, RXRA, HGF, YAP1, BMP4, NR1I2, FGF1, IL5, EGR1, MTPN, KAT6A, PAX5, CD28, ELK1, SCAP, CSF1, LCAT, TBX2, IL6, PRL, IKBKB, NFE2L2, CYB5R4, TSC2, NFAT5, TRIM24, KDM1A, SOX2, EPAS1, KLF3, PPARA, AHR, BTNL2, PPARGC1B, NFKBIA, INS, BAX, BTK, INSR, LATS2, MRTFB, DNMT1, CDK19, STAT5A, SIRT1, RARA, IFNG, BRCA1, GH1, TP53, CDKN2A, EP400, RB1, CFTR, VEGFA, ZFP36, PSEN1, SLC13A1, E2F2, CEBPA, FGF10, FBXW7, ALDH1A2, CGA, KDM5B, FGFR2, YY1, RBL2, CD24, FOXA2, NCSTN, SMAD3, IKZF1, EWSR1, IL1B, KRAS, NR3C1, PIK3R1, FOXM1, WT1, IKBKG, FOXO1, STAT4, TREM1, IFT88, CASR, EGFR, CSF2, ATF3, NOTCH1, IL2RG, VDR, CDX2, CYP51A1, TRAF2, TRPS1, TNFRSF1A, PPARG, LEPR, ERBB3, IL2, RBL1, TLR4, LEP, KITLG, ERN1, SP110, TNFSF13B, MYBL2, ANGPT2, HMGA1, CD38, CEBPB, ACOX1, CDKN1A, HDAC1, GATA4, REL, INSIG1, ATF4, PML, TNF, ELL2, DCAF1, MAPK1, CD5, BDNF, HIF1A, STAT6, IFNA2, NPPB, CLDN7, MYC, NR1H4, AR, MED1, BCAP31, SH3TC2, ID2, SMARCB1, SRF, BNIP3L, EPO, EIF3E, JUNB, HNF1B, THBS4, ID1, IL4, ATF6, LRP6, FBXO32, PPARD, EGF, DYRK1A, STK11, TGFB3, FOXO3, POR, RAF1, GLI1, NFYA, PTEN, BRD4, IGF1, E2F3, OGT, MYCN, RUNX1, TP63, F2, NR1H3, PDX1, XBP1, IL3, RABL6, CTSG, NRG1, SP3, IL21, CD40LG, EGR2, NSUN6, TAL1, CREM, TGFB1, BCL6, RPTOR, ACTB, CREB1, CYP1A1, TCF4, NUPR1, PTGER2, ESR1, MFSD2A, ERBB2, MITF, RHO, IL7, APP, ARNT, TP73, ACTL6A, GLI2, PRKCE, TFRC, FOXO4, IL15, NTRK2, LIF, IL27, CCND1, SCD, SREBF2, AREG, MTOR, RELA, NKX2-3, ESRRA, PRNP, OSM, AKT1, PGR, RBX1, SP1, NRIP1, ATP7B, IL13, HBEGF, IL10RA, IGF1R, LIN9, MYB, E2F1, SREBF1, JUN, STAT3
